Source: Rummagene, which extracts columns of genes from supplementary tables. Genes are given as human symbols even where the study used another organism, and not in the table's order.

Genes (16): C1QB, CYP27B1, DNAJC12, EDNRB, FAM3B, GPX7, KRT1, MLPH, NEK3, PMEL, PRPF31, SELENOP, SLC11A1, SLC37A2, SOX10, TRPM1
Column: mmc2.xlsx-Table_S2-Table_S2_Expression_summary_of_commonly_expressed_genes_across_developmental_stages_in_Zhedong_and_Hungarian_white_geese

Paper: PMC12275048
